Paper: PMC9718843
Source: Rummagene, which extracts columns of genes from supplementary tables. Genes are given as human symbols even where the study used another organism, and not in the table's order.

Column: 41467_2022_Article_35199.pdf-0-Unnamed_0
Genes (6): CS, ACO2, PDHA1, IDH3A, PC, TOMM20
